Paper: PMC12344494
Gene lists read by software from the paper's tables and supplementary files (Rummagene). Names were converted to human gene symbols, whatever the organism studied; row order is not kept.

Column: pgaf225.nxml-Table_1-Candidate
Genes (6): ILF2, PUF60, RBM15, SRSF3, TIA1, TRA2A
